Gene lists read by software from the paper's tables and supplementary files (Rummagene). Names were converted to human gene symbols, whatever the organism studied; row order is not kept.

Genes (8): TP53, POU5F1, LIN28A, MDM2, PEBP1, SNAI1, MAP2K7, BACH1
Column: ADVS-11-2404854-s001.pdf-4-ZEB1; ADVS-11-2404854-s001.pdf-4-ZEB1_1; ADVS-11-2404854-s001.pdf-4-ZEB1_4; ADVS-11-2404854-s001.pdf-5-ZEB1; ADVS-11-2404854-s001.pdf-5-ZEB1_1; and 8 more

Genes (8): SNAI1, POU5F1, PEBP1, BACH1, ZEB1, MAP2K7, LIN28A, TP53
Column: ADVS-11-2404854-s001.pdf-10-Source_Node

Genes (9): TP53, ZEB1, PEBP1, POU5F1, MDM2, MAP2K7, LIN28A, SNAI1, BACH1
Column: ADVS-11-2404854-s001.pdf-10-Target_Node; ADVS-11-2404854-s001.pdf-21-Unnamed_0

Genes (10): ZEB1, SNAI1, PEBP1, BACH1, MAP2K1, LIN28A, POU5F1, MAPK3, MDM2, TP53
Column: ADVS-11-2404854-s001.pdf-23-Genes

Paper: PMC11538663
